Gene lists read by software from the paper's tables and supplementary files (Rummagene). Names were converted to human gene symbols, whatever the organism studied; row order is not kept.

Genes (1404): TIPE2, ZNF594, RSPH6A, PTGS2, TPCN2, ZNF140, ARHGAP30, CRIPT, DNAJC2, SLC25A37, DDX55, STX3, ACOX1, CD300A, GIT2, HNRNPAB, USP3, FAM234B, SAMD9, PATZ1, IRF2, NAGK, HCLS1, SEC23IP, ECHDC2, GPR132, AURKB, IFNAR2, CNOT2, ST3GAL6, MBOAT2, TRIM34, MRPL51, SLC35B3, ZNF81, RXFP2, TST, TCL1A, MME, BHLHE41, CASP8, NEK6, SSH2, ARMC8, RBM12B, OR4C46, SNTN, HORMAD1, C1orf74, RSF1, DDX20, SLC43A3, CD14, NMT1, NEK4, SLC19A1, CENPC, TLR8, MX2, FGR, SAP30L, ATP6V1C1, ELAPOR1, TRPS1, CCM2, SLC35A5, RIPK1, PHRF1, GPC4, ARHGAP25, ZXDB, MYO7B, ANKRD22, HAPSTR1, CXCR2, NPL, CSF2RB, REPS2, YIPF3, LCN6, DBNL, MANSC1, SAP30BP, ZNF296, MYD88, CYP27A1, RPL10L, CCDC59, TBC1D14, PAGR1, EHD1, IL2RG, CTDP1, FARSA, CTPS1, ZNF93, TFCP2, OR52E4, CAP1, TCL1B, LHX2, LMTK1, C1GALT1C1, KRTAP16-1, FSTL1, DCAF10, EEPD1, MBOAT7, PAQR8, CUL3, SLC7A5, TACC3, ESR1, FAM228A, ABHD4, MAPK13, DYRK2, CD24, GNPDA1, RASSF2, IQGAP1, TIGD5, SLC25A40, FCHO2, PRKD3, SRGAP2, PTEN, FRY, RINL, ZFX, CEACAM21, WWC3, NCKAP5L, OTULIN, TMEM164, USP7, RNF123, TMCC2, C9orf78, SIRAL1, TMOD3, SYNRG, TLR9, FAM131A, QKI, PNP, PRR5L, TNFRSF1A, PISD, SEMA6C, HAVCR2, NABP1, EOLA2, HRG, LPXN, ACTR5, RAB33A, ZNF573, TMEM165, ROS1, LYPD8, NIT1, BNIP1, VSX2, RPS7, MED10, SLC7A11, GBA1, NCBP1, TP53BP2, ACBD7, GTF3C4, SNX4, SECISBP2L, CARD8, BICD2, PSMB10, EXOSC4, CEP95, NBR1, MBD6, NAMPT, HIVEP2, SIGLEC9, NCEH1, CBX8, ORAI2, STYK1, LRG1, UBE2L3, NPBWR1, TCERG1L, ZNF653, PHF23, CHRNA10, IFNA14, SH2D3C, RUBCNL, WDFY1, DBX1, RPS6KA3, NLGN1, CCDC102B, NFATC2IP, CMC4, VPS33A, MECP2, PTPRO, MGLL, PNPLA8, LY6E, SLC25A19, NADK, CXCL1, DENND3, SPCS2, TBL2, IGSF8, FIG4, MMP25, KCNJ2, RAB22A, COG4, A4GALT, ALPL, ATOSB, CLEC9A, ZNF250, MAMDC2, OR5D13, BCDIN3D, BATF, PPP1R11, RPL5, CDC37L1, MICU1, FAM133B, NET1, PURA, MEGF9, RXRA, SUB1, F11R, C22orf23, LCE3C, PET117, RGL3, MITD1, FOS, ILF2, AP1S3, EDC3, CDKN2B, SMIM8, CSF3R, ZNF75D, CPLANE1, ASXL3, ATP6V1D, KHK, PIK3R3, NDUFB6, PRICKLE3, NLRX1, PLSCR2, ZNF641, SLC35F1, SELL, CSTF3, RALBP1, CLEC4E, APTX, THBS1, TNNI2, TRANK1, GABPA, TCF12, CD86, SNAPIN, TRPV3, BARHL2, OXSR1, NECTIN4, PIK3R6, DIDO1, LHX6, CMTM2, PFDN4, LILRA6, CFAP92, HSDL2, PIK3IP1, GK, SGK1, TMEM71, ZFP3, CMA1, PTGES2, STX7, USP32, ISL2, SNX13, PDZD8, TNFRSF10C, ARAP3, C9, GIMAP4, TRMT1L, ASPG, TBC1D10B, SLC35A4, PSMC2, EVI5L, AMPD3, ARAP1, GAPT, SAC3D1, DHX15, NRBF2, PYCR2, LCLAT1, ACVRL1, OR52W1, RBM14, CARD6, BMX, CIDEB, NSMCE4A, CFDP1, CGAS, DSP, TRAPPC14, RAB24, BCORL1, TFB2M, UBE2O, AKAP8, RGL4, MYBPH, BAZ2B, KRT23, TPM4, USP14, MSL1, BCLAF1, RNF41, SPATA4, FRA10AC1, SSH3, TXNDC15, ARFRP1, ARL3, ACP2, CEP63, BAG4, CYP1B1, DYSF, CDC42EP2, HNRNPK, OSTF1, CFLAR, FFAR2, OPRL1, MRPL9, GDAP2, ACSS2, IL6R, SLC11A1, RBM47, TRAPPC1, ADGRE2, ATP2A3, NEO1, FEM1B, CXADR, MAP2K4, AQP9, ACOT2, COA3, JPH4, MIB1, TERF1, RRN3, SEMA4B, CHRNB3, ACTN1, TRIAP1, SERPINB2, GBA2, GPR155, ARMC7, RAD51, MTNAP1, GLYR1, UBE2G2, ADGRE3, RAB27A, TMEM242, MDM2, SMAD7, IRAG1, NME6, LRWD1, ZBTB48, PPHLN1, MAP1LC3A, MS4A3, SLC31A1, ATP6V0D1, IPCEF1, ZNF14, FPR2, RASGRP4, CYREN, CR1L, IL22RA2, ZNF234, TSEN34, TBC1D12, FBXO21, DOK3, PPP1R2, MRPL22, AGO4, ISCU, DDA1, NOTCH1, RABEP1, TCFL5, SDF2, SLC35E3, BASP1, ATP6V0E1, ATG4C, ANKRD34B, CASP5, ZNF507, NLK, NRIP1, KRTAP1-3, WDR48, RAB10, CCNC, PDCD11, CKLF, CTSA, TLR10, DUS2, YIPF5, TLR1, ANKRD30BL, RPS6KA1, OR51S1, SRP72, ZNRF2, MLEC, SLC25A36, GPRASP1, SRPK2, ADNP2, MLYCD, TMEM60, LIMA1, ZBED1, FRAT2, MPP1, LTB4R, MMP9, NOP10, ANKRD45, ZNF2, TCN1, ZNF101, SPIB, DLG5, TMEM185B, HPS5, PGBD3, UBE2I, CD300LB, H2AC25, MEPCE, TFDP2, HUS1B, YBX1, MAP1LC3C, RNF17, RGS2, SLC32A1, ZKSCAN4, HNRNPH3, ATP11C, SIRPA, PRX, GNG11, GYS1, ADGRG3, ZNF516, EEA1, GLTPD2, TTC21A, ASPRV1, LRIF1, PWWP2A, AP4E1, FCGR2B, FAM117A, FAM217A, NAT1, PRR3, TRIM13, A1CF, RABGGTB, RAB14, DNAJB6, NOL11, RAB5B, MSRB1, TASL, DIPK1A, IGSF6, HSPA1L, STK40, TM9SF3, MYL1, GOSR2, PCMT1, GINS3, CCDC60, ACOX3, CSE1L, DOK1, LRRC4, MRGPRX2, PRKCD, DNTTIP1, METTL6, ARPC5L, PCTP, HMGCL, HCFC2, MAOB, BUD23, SLA, GTF2H4, AVIL, RIPPLY1, OSBPL11, OR1N2, OR7G2, MAB21L4, DRC1, GMPR2, H2AZ2, MDGA2, ZNF175, DDX18, TRAPPC8, ZNF414, RAC2, TLN1, ARFIP1, VNN1, PSMB9, RPL30, CAMKK2, NCF4, ZNF559, RTN4R, RPS6KB1, SEPSECS, SRA1, SMDT1, MYO1F, CASQ2, AP5Z1, GBE1, ZNF701, TMEM65, MMADHC, DHX9, BTNL8, MINDY1, ADRB2, EXTL3, CD93, GANC, KRT32, SLC16A3, RBM3, AARS1, ZNF189, SNX27, CYTIP, SPRYD3, SPHK2, DOCK5, TBC1D15, PMPCB, NOTCH4, IL17RA, PPCDC, TLR4, ZKSCAN1, MKKS, IFI44, ST3GAL2, SPRR2G, TRMT2A, SHKBP1, NT5C1B, CISD1, SLC9C2, TNFSF14, PLEKHG3, LIMK2, PFKFB4, S100P, IGFBP5, CYP4F2, FGD3, RPSA, NOL7, ARSK, CPNE1, DPEP3, HK2, PNN, ZC3H12C, DISC1, ZNF256, TRAPPC6B, GTPBP4, RFLNB, UBE2Q2, P2RX1, VRK3, ZHX2, PDE4D, LCMT2, C18orf21, PLXNB3, MTHFSD, FIGNL2, ENC1, CDC26, TNS1, CCDC3, SLC24A4, PHF21B, INPP4A, CFAP68, ECHDC1, ADORA3, PAFAH1B2, C10orf105, C3orf38, NR1D2, EFNA3, MOSMO, TRIM66, THUMPD3, ZMYM1, TNFAIP1, ALOX5AP, KRT16, ILK, GEMIN6, CYP17A1, ZNF639, MYOM2, TUBA4B, DHRSX, CACUL1, CLCN3, PPP1R10, KRCC1, FAM216A, S100A9, RCL1, DAXX, TLR5, GPX5, TRAK2, TP53, MRPS31, KCTD21, B3GALT5, RESF1, ALOX5, ASPH, ZSCAN26, GIMAP8, IDH1, TOLLIP, TIGD2, PDCD4, LRRK2, GALNT17, TSHZ3, PLIN4, CENPK, OR14I1, UBE2NL, MEN1, MED18, AVL9, KCNJ15, ACADM, TEX10, MNDA, PTP4A3, CTTNBP2NL, CAMP, MYOM3, EXOSC6, PLS3, ADCY2, ATP6V0A1, RIPOR2, MED16, IL1R2, CDK2AP2, NALF1, BORCS6, GATAD2B, TOP3A, PROK2, CCR3, IVNS1ABP, TMEM121, TIMMDC1, TOR4A, COPS2, ZSCAN32, SELP, CETP, NFE2L1, UBE2R2, LAIR1, CPPED1, CDIPT, KATNBL1, RNF13, SLC43A2, TIGD3, SPRY1, CSF2RA, GASK1B, PRKAA1, KRTAP3-3, SLC7A6OS, RPS4Y2, PIAS2, ZNF200, SELPLG, TMEM35B, RPS14, ZSCAN21, WRN, SLC27A4, OTUD4, PSD4, KLRB1, PKNOX1, RNF167, PRDX1, RAD51C, S1PR4, GRIK3, ADAP2, IL4I1, SLC46A2, SCML1, MAML1, TMEM260, MOSPD2, OAS2, ZFP91, AHCTF1, CRACDL, TCP11L2, PLEKHG7, PYM1, CREB5, PABPC5, TCAP, MEF2C, FAM120B, HDDC3, COL6A2, MON1A, TUT7, RPL7, CCR1, BEX4, C6orf47, MZT1, RHOQ, PGBD2, HNRNPA1, BCL2L13, MOB1A, H2AC12, PALD1, ICE2, OR4D11, CNIH2, TMEM186, VPS35, STT3A, ORAI3, UAP1, GOLPH3L, PSMG2, STMND1, STARD8, RHOJ, SLC66A1, MFSD12, PSTK, TOB2, STAM, GABPB1, STEAP4, NAPEPLD, HMGXB4, B3GNT8, SYT4, PAIP1, NAE1, ELAVL1, PIK3CD, OSBPL7, R3HDM4, LHFPL3, NIBAN1, HIGD1A, GRIA2, PRXL2B, LOC400499, FAM20C, MRPS28, TRA2A, UBXN2B, TMEM250, SLURP1, AHCYL1, CHIA, YIPF4, MGAT2, GOLT1B, C3AR1, TRIM38, PSEN1, CENPQ, KCTD8, IL24, QPCT, GIN1, CX3CR1, GHRL, ATP6V1B2, IL1R1, SPATA33, CNOT1, RALGPS2, NPFF, AIMP1, ZNF224, ZSWIM1, OR4D9, YLPM1, SLC7A1, RBM12, CCDC97, HP1BP3, ADAT3, ZBTB32, HAL, DEXI, ZBTB6, CD72, ZNF17, GPR141, NME5, SPINK14, PMEPA1, NFE2, SOD2, SPINK8, CDA, VTI1A, PRDM2, DDX25, SPRED1, ASAP1, SQSTM1, PARD6G, TMEM229A, EAF2, HIP1, ZSCAN5A, TYW5, PPME1, SECTM1, PRXL2C, ANKS1B, OR5M11, VMP1, CD59, SLC25A33, CDC34, ADAD2, P2RY14, PINK1, SSTR5, CBFA2T3, LCP1, FRAT1, EEIG1, GPSM2, TRNT1, NHLH2, TESMIN, GPANK1, TBL1X, PNCK, IRAK3, TMEM154, MAPK14, PDLIM7, GCNT1, SHANK2, OLIG1, AJAP1, CA4, PTPRN2, TMCC1, FPR1, GABRG2, PAOX, CYB5B, UBE2J2, TECPR2, FAM220A, CHST15, NDUFB3, KRTAP21-3, SERPINF1, HSD17B4, RTN3, CD177, PMM2, NDUFA8, VPS37A, TRAPPC2L, CLEC4D, AKAP3, BEST1, GON7, CD79B, SLC37A4, FHDC1, HSF2, BANP, CCR5, TNFRSF8, GALNT14, P2RY13, STK3, ZNF213, IKBIP, ATG14, DGAT2, SNRPA1, EVPL, THAP8, C11orf68, NUDT21, MED11, APBB1IP, DAD1, DCAF7, MAST3, DLC1, ADORA2B, PPP1R9B, CDK20, VPS72, RABGEF1, CYSTM1, BRIX1, TTC9C, SLC17A6, ZBTB3, HS3ST1, CCNH, NTRK1, FCRLA, OCIAD2, LIN7A, MIA3, IFIH1, LPAR6, TAS2R13, NDUFB9, CPSF2, ADH1C, KCNJ4, PSMA5, PIK3R1, EIF3E, CD5L, TPST2, CASTOR1, IGIP, RWDD1, RHD, ASGR1, QTGAL, MAT2A, HAMP, WDR17, TP53I11, MAEA, RNASEH1, USB1, SVIP, RGL2, CASP10, IGF2R, DHCR24, EGR1, RNF138, ZC3H12B, GLT1D1, ZNF280A, SMCO4, LCN10, NLRP6, METTL13, USP25, EGLN3, GABRA3, WDFY3, NFE2L3, CD9, ATG7, ADM, PI3, STX6, HVCN1, COQ8B, NGDN, RAB11FIP2, HCK, MOAP1, NEU1, EOLA1, CNTNAP3B, DHRS9, TCIRG1, IL1B, SIPA1, DRC7, PABIR1, NETO2, RASSF3, NATD1, CLP1, NARF, ARHGEF5, MCMBP, GALNT7, PTP4A2, NLRC4, CDK13, DENND1B, SON, ARG1, DNAJC5, CTDSP1, ING1, HNRNPM, GPN3, ACSL1, TENT4B, FGF20, METTL4, MLF1, ICA1L, RPL14, EAPP, ESYT1, KLHL9, LYST, RPL27A, HINT3, PGLYRP1, SIGLEC5, TMEM102, NAB1, ABTB1, PI4K2B, SNRNP27, RIN2, LAT2, ACKR3, TANGO2, HMGB1, HSPA1B, U2SURP, TALDO1, OR5AK2, CAPSL, SEC22B, HS3ST4, CIB2, RAB40C, ADAM8, HIF1AN, ANKRD46, MRPS22, LACTB, ALPK1, RPL15, HTRA2, MRPS6, FBXO43, RIMOC1, BAIAP2L2, CNTNAP3, XAF1, SUPV3L1, RASA1, EPHB3, APOL1, RIPK3, ZNF79, PIK3AP1, NUDT22, VPS37C, UBE2T, SLC12A9, MOB3C, PLPP6, BKGD, PNPLA1, FAM111A, DHX35, RNF207, SLC9A1, TMEM223, TSN, CDK14, TLR2, RBPMS2, CCNJ, STAT6, NDUFAF1, ICAM2, MCEMP1, APAF1, DPAGT1, AUTS2, ZC3H15, MED14, ARV1, APBA2, VNN2, SRD5A3, DUSP18, OASL, ZNF77, TBC1D24, OSTM1, TLR6, METAP2, CIRSR, SLC35A2, TDRKH, ATP10D, CEACAM1, ZNF674, UNK, LRTM2, ZC3H10, PIGX, UBE2W, PIGM, RAB6B, ZNF248, LTV1, PGGT1B, PGBD4, STRAP, OSCAR, S100A8, SETDB1, NPB, ABHD5, KIR2DL5B, LMAN2L, KCTD7, KDM4B, RBFOX1, GFPT1, DEFB125, S100A11, MLLT1, HSPA1A, XPO6, PMS2, CXCR1, TIGD7, SMAP2, TMEM243, TMEM150B, OPLAH, NF1, MRM1, CEP19, SAT1, CEBPD, TAF9, TNFRSF21, ACOT13, IRF3, MOSPD1, TMOD1, LIPI, ZSCAN9, CANT1, ENTPD1, MGAM, CD53, KRT13, CLN5, LRRC75A, TRIB1, TMOD2, CFAP20, NSD3, TMA16, MTLN, DGCR2, RPF1, GPSM3, SEMA4A, ENO1, CKS2, STARD3, BATF3, BAZ1A, HDAC5, NUDCD3, IP6K1, STAMBP, DHRS7B, KLHL6, NUMB, RNF24, FOXD2, GDAP1L1, SLC12A8, PLXNC1, PHOSPHO1, RDH8, BRCA1, KRTAP2-1, ZSCAN23, TK2, ZNF367, SAMD9L, TFAP2C, SLC45A4, RBM4B, CYP4F3, CDCA3, AGGF1, FUZ, ARPC5, CNOT8, TNFRSF9, HSPB6, TIMM8B, MVD, CEBPE, LYL1, PRNP, DSCAM, GRID1, TSPAN2, DSC2, ELFN1, CDK5RAP1, C11orf24, PREB, ANXA3, ITCH, LIG4, TIGIT, GDPD3, ZFYVE16, KCNH6, TM9SF1, PEX12, OTUD7A, TMEM220, NDUFV2, STK4, COMMD5, RBM38, RTN4RL1, RNF170, B3GALT4, PPP1R3B, CAMKV, ACYP2, ACTR3, TMIGD1, SLPI, UNC45A, B3GALT6, HLX, GMIP, PRKACG, HEY1, RTN2, CFAP300, PREPL, RMI1, SLC26A8, PECAM1, NCF2, COL9A3, CRISPLD2, PAK1, H3C8, SLC16A5, MAP3K11, JRKL, SDHAF3, COPB2, RTL8C, ALG10, CWC25, NSF, PFKP, HDAC4, PHF13, ATXN3, RNF125, USPL1, CYB561D2, CDC40, GTPBP2, FRMPD4, KIAA0513, CD180, UBXN7, TNFAIP6, MACF1, GATD1, ZNF526, OGN, NYAP2, FAM219A, PDE4DIP, NFATC1, THSD4, SCNN1G, NFATC3, WBP1L, TREML2, NSMAF, GTF2E1, MEIS2, RPL4, STAT5B, FHIP2A, ABHD17C, PSG1, GLG1, PDCD2, VSIG8, DHRS13, CLDND2, STX17, KIAA1217, MPEG1, TMPRSS2, GAL3ST4, TP53RK, SLC25A20, BRICD5, NSA2, TIMP2, RPRD1B, AGAP1, GK3, MAK, PNO1
Column: 41598_2024_82985_MOESM3_ESM.xlsx-Table_S3-Supplementary_Table_3_The_differential_expressed_genes_in_T2DM_dataset

Genes (840): DCST1, ZNF676, GIMAP4, APOF, TCP11, HYDIN, KBTBD8, CALCA, MMP11, NEIL3, MYRIP, ADAMTS2, LHFPL7, IGSF9, OR51M1, TEKT2, TFCP2L1, ANPEP, PLK1, DNAJC12, LRFN5, ZSWIM3, REEP4, KCNN4, CALB1, TUBB1, TPX2, SYNC, SAMD12, YBX2, SACK1C, MME, NLGN3, STK33, FAM186A, PARS2, MTTP, PPARGC1B, TP53AIP1, MYBPC3, MROH6, SYNGR3, IGFL2, LRRC9, SCN8A, AUNIP, NCAM2, DYNLT4, FST, CDC42EP2, SLC6A1, H3C2, C2CD4B, LRRC15, VSNL1, SRCIN1, CHIA, C1QA, ST3GAL5, PLAU, CYP2W1, USP17L2, IGFL4, HGH1, PPP1R27, CDH4, HAO2, IL27RA, LDHC, AK8, SCG3, SOWAHA, C17orf78, KLRG1, SNX10, CCDC150, MYOM3, MAGEE2, TMEM132E, H3C3, CELF2, CKAP2L, CA8, HCK, E2F8, PCDHGA1, UCHL1, RAC2, COL8A1, NPR1, FAM222A, RBM24, TSPAN15, MS4A6A, STRA6, DNAJC22, FOXD4, CD300C, CEBPA, RTL3, GNA15, CTSW, CLIC3, SKAP1, C17orf100, THY1, SHISA7, NPR3, CXorf65, KCNJ6, MYZAP, KLHL32, TAS2R9, CLEC5A, SLC4A11, VSIG4, NCF4, CASQ1, LILRB5, CATSPERD, IL21R, RXFP4, PROZ, EIF4EBP3, MSL3B, BUB1B, DRC5, HMGA2, LCP2, APOBEC3B, CDYL2, HSD11B1, ARNT2, TUBB3, CALY, ARHGAP44, KIAA1549L, ATP2B2, PLCB2, PXT1, MSR1, NFE2, NELL1, CDK5, GALR2, SLC44A4, PAWR, GPR26, NRARP, RGS19, AQP10, NAV3, ELF5, TNFRSF11A, MMP13, FAT3, NLRP12, CENPK, CXADR, PDC, PRXL2B, PRSS23, PKMYT1, ADM, TENM3, APOE, TMEM74B, NCALD, GGT6, IQCN, NPNT, TTC9, WWC1, E2F2, GRIK1, TAS1R1, CCDC112, CFI, BTK, ADAMTS7, MARCO, G0S2, TTK, LANCL3, PAK3, VSTM5, SLA, MYBL2, FNDC5, CYTH4, SLC35G6, KCNE1, KCTD14, GPR158, MKI67, POLQ, NOTCH3, FAM86B2, CD70, CCNP, CYP4F11, HLA-DRB1, CFAP97D1, FABP2, H3-4, KIF1A, CDC20, ERBB4, FAM216B, ELOVL3, VEGFC, TEX44, MYO7A, ADRA2B, PIK3AP1, FAM241B, BEX2, FIGN, NPTX2, GRIP2, REM2, TMEM59L, IGFBP3, SIRPB1, C12orf60, SLC52A1, SAMD14, COXFA4L3, ITGB2, STC1, CHST4, DLL4, BEX1, R3HDML, TMEM95, TBX21, PCDH17, ADAMTS14, NALCN, SAMD3, IGFALS, PLIN5, DSG3, TCF24, ARSI, AVPR1A, ABLIM3, VWA5B2, REEP1, OR1Q1, IGFBP1, CHST13, IFNE, XIRP1, CLDN5, NPAS1, DMBT1, MIP, GPRIN1, NCMAP, RASSF2, PIANP, FLG2, NMNAT2, ST6GAL2, ANLN, PNOC, PNPLA3, SYT8, PCDH11X, KIF18B, PALM3, CRYBG2, H3C6, GINS1, VSX1, FOSB, RGS21, CD163, PCSK6, FMNL1, ASB5, SUPT20HL2, EXOC3L1, CPZ, FZD10, FAM133A, LSAMP, LYPD6, PRDM16, CIT, FHAD1, TMEM171, ADGRD1, TLR8, MYO16, NEFM, VSIG10L, TSPAN33, ASIC4, RTN1, SCN5A, ELAVL3, RIPK3, KCNG3, CYBB, WDR86, GJB2, CBX8, SPATA45, DNAH2, TSACC, ZNF671, UCMA, GLRB, KPNA7, BICDL2, KCNK12, NTNG2, IRS4, MAB21L3, STRC, PPP1R1A, MS4A4A, PREX2, SEBOX, KIF5A, NUF2, KCTD8, SAMD13, H2BC14, IL1R2, TMPRSS13, RNFT2, C9, SH3GL3, CENPW, ARC, COL23A1, EPDR1, APBB1IP, TMEM169, GALNT9, S1PR1, STAB2, CYP2C8, LTK, TPBGL, IGF2, ERICH4, LAIR1, SPMIP3, OVOL2, BLOC1S1, SMCO2, CLVS1, PIP, SLC44A5, COL6A6, FOXA2, MEX3D, RAG1, SLC6A16, TM4SF20, CYP8B1, DHH, AXDND1, F2, ZWINT, ZNF80, KERA, HECW2, NOD2, C1QL1, VASH2, CLEC3B, CDK1, SLCO4A1, PRKX, SYT7, TAMALIN, UPK3B, FUT3, NUTM2A, PAQR5, TNNI2, SOX3, PEG10, ADM2, H3C8, CD86, TPO, CCDC54, LINGO3, POSTN, EPB41L4B, CRYAA, IGF1, RAG2, ERMN, UBE2C, IL31RA, ASTL, ADGRG7, ENPP6, RAB44, TTLL9, MECOM, TNFRSF9, LONRF3, PARP15, PWWP3B, KCNH2, HAVCR1, EFCAB9, DUSP2, ALOX5AP, TMC3, ST18, ABCB1, ENO3, SLC35G5, HJURP, GZMM, EFNA3, IL15RA, RNF39, AQP4, FCGR2B, CCR9, SHC4, WNT7B, CCR1, CXCR3, CALB2, CPA1, FNDC1, ADAMTSL5, FOXI2, SALL4, BMPR1B, NR4A3, NOTCH4, PLK4, TTLL2, ADAMTS16, C1QB, RFX8, C16orf54, TREM1, KNL1, VSX2, SFRP4, PLD6, TNN, TBXAS1, GFRA2, RTN4RL2, CEP55, RUNDC3A, FSCN3, NRROS, PEAK3, LCP1, CIMAP1B, SLFN12, KLHL34, TNR, USP17L7, ZIM2, ASPHD1, SLC24A3, TXNRD3, TNFAIP6, CIMIP2A, PROK2, ECE2, EPHA5, TRPV2, HOMER2, PIPOX, PPFIA3, NAT1, SMLR1, MYEF2, GPR176, TMEFF1, POU1F1, PCLAF, CDH10, FAM110D, DOCK10, LHX4, RAET1E, HPN, PLA2G4B, FUT5, IL11, MAPK15, ISM2, GRM3, MMP28, MYEOV, MATN1, CD37, KCNJ9, GDNF, OPRK1, OR5B12, TLR9, PRKCG, GRIN2D, MAP2, UBE2T, PTPRC, PAQR4, CFAP141, COL26A1, LMO3, TRIM61, CIMAP1C, PLEKHS1, CKMT2, USHBP1, TPPP3, PAX9, PCDH1, PANX3, IL17REL, NUTM2F, EN1, FPR3, SACK1H, EFNB3, CD80, SRRM3, GCSAM, HOXD1, C1orf53, TRIM31, H2AC15, LMNTD2, KYNU, C3orf52, ARHGAP11B, NRCAM, KLRB1, TBC1D10C, ACADL, MATK, FDXACB1, CDH2, CCDC180, SLCO2B1, VEPH1, MYL10, GMFG, ITGAM, GAL3ST4, ZNF93, GNAT2, VENTX, OR13D1, SLC12A5, C1orf105, LRIT3, IL12RB1, POU5F1, ANGPT1, STX11, BUB1, AMHR2, NECTIN4, FRMD7, CATIP, C5orf52, GRM6, SHISA3, TMEM35A, NRG1, SRMS, NEFH, TBXA2R, LEKR1, CD84, FREY1, PHACTR3, KCNK7, RAPSN, ASPA, MPZL3, CYP1A1, GAS2L3, INHA, DHDH, UHRF1, HEATR9, TRPA1, KCNK17, TLL1, FOSL1, RPL17-C18orf32, CCNE1, GLTPD2, SEZ6L2, NPEPL1, IL6, GPHA2, FNDC10, PARPBP, KIF23, LY6D, RAB27B, MACIR, NCF2, NETO2, SYK, ABCG5, SOX10, TYMP, APOL4, ARHGAP9, CFAP161, TIPE2, MPIG6B, ASB2, ETV7, C1QTNF2, LILRB4, CDC42BPG, MUC5B, THEMIS2, ACTN3, ERCC6L, ZAN, DLGAP2, LIX1, TINAGL1, TRPM6, DLGAP1, ITGA4, EVA1A, HBZ, KCNK16, PCP4L1, DIRAS1, KIFC1, INSYN1, NAT2, IFNA1, MELK, ZNF474, PANX2, SOCS1, FAM78A, ADCYAP1R1, GARIN4, DOK3, HOXD13, TMC2, SMKR1, KIF20A, RYR2, ZNF878, MLIP, GAP43, CPSF4L, H3C12, CCNB3, PGAM4, SHCBP1, FAM156A, SYNDIG1, CERKL, TMEM178A, AMTN, TMEM151A, TRAM1L1, SKA1, GH1, TAS2R50, H2AC17, PRKRIP1, ST6GALNAC5, SBSN, RASL11A, ICAM4, KLHL4, PLK2, CCNA2, CYP4F22, ZNF556, SGO1, SRD5A2, PCSK9, MON1A, CDC25C, UCN3, KMO, SPC25, PLEK, TNFSF15, APOBEC3H, BEND6, CAP2, RAMP3, IL20RA, H1-3, PROX1, DIAPH3, SLC9C1, TYROBP, BIRC5, MSC, ABCG1, SULT4A1, FLRT2, HES7, DRC1, DEPDC1B, VIPR1, DBNDD2, C11orf87, LMAN1L, CENPF, OPTC, SACK1D, SUCNR1, PRDM7, SHC3, VWA2, DNER, LRRC8E, MEST, CISH, NCAPG, LMOD2, PIM2, SCN4A, LCTL, CRHR2, STON1-GTF2A1L, ZNF547, WNT5A, MAJIN, HLA-DRB5, RBM20, HSPA6, MNDA, HAGHL, UBE2QL1, AFF2, MYL11, ATP8B3, POU2F3, TAL1, RRM2, ELF3, NICOL1, TMEM150C, FSD2, CD34, HK3, ADAMTS15, CGN, FOXG1, CLSPN, DOCK2, CACNA1A, DGKI, DEPDC1, OR2H2, LHX2, PANK1, COL1A1, FOLR2, ZMYND15, CORO1A, PPDPFL, AGMO, FCGR3A, LILRB2, DKKL1, WNT3A, C3orf80, SOX13, IFNA5, AP1S3, GPR146, FAM111B, CLEC7A, KCNG2, CSN1S1, TMEM151B, ROR1, TAS2R10, PBK, LSMEM1, ST14, C4orf51, CSF3R, SDSL, CHD5, FGF9, SCN3A, H3C7, OPN3, CIBAR2, FOXJ1, REEP6, MYO1H, SH2B2, TMEM132B, FAM163A, MEIS3, CEP15, MTFP1, SLCO2A1, CD163L1, AFAP1L1, SLC43A2, KCNS3, ADAM33, ARID3A, GDF15, USH1C, AIF1L, TDO2, RTKN2, RRH, PNMT, SLC36A3, KCNJ2, RGS9BP, NCAM1, RARRES1, SMIM9, LGI2, HSPA12B, ATF3
Column: 41598_2024_82985_MOESM5_ESM.xlsx-Table_S5-Supplementary_Table_5_The_differential_expressed_genes_in_OA_dataset

Genes (67): CPPED1, TNNI2, UBE2T, MME, NCF2, MON1A, CCR1, COPB2, NCEH1, TMEM65, NFE2, LCP1, TNFAIP6, PRDX1, HSPA6, NETO2, TLR8, ATP6V0D1, ADM, ST3GAL5, CTSA, ARPC5, TLR9, RAB22A, C11orf24, FCGR2B, NOTCH4, GTF2E1, H3C8, ALOX5AP, GIMAP4, APBB1IP, NCF4, CBX8, HCK, PIK3AP1, RASSF2, FHDC1, MYOM3, SLA, IL1R2, PDLIM7, WDFY1, CENPK, CDC42EP2, AP1S3, VSX2, CSF3R, SLC35B3, CCM2, MNDA, EFNA3, NECTIN4, ATP6V0A1, PROK2, RRN3, SLC43A2, TNFRSF9, FOXD2, NAT1, RXFP4, KCNJ2, PABPC5, PRXL2B, C10orf105, GLTPD2, TRAPPC1
Column: 41598_2024_82985_MOESM7_ESM.docx-0-Supplementary_Table_7_The_hub_genes_between_T2DMa_and_OAb

Genes (710): CCT4, TNFRSF12A, PRELP, GAPDH, C12orf75, CPE, MAFF, FOSB, CNMD, LAMB3, FGFBP2, UBC, ERO1B, SLC25A37, H2AZ1, S100A3, SMC4, SLC39A14, C11orf96, CST3, RHOB, JMJD1C, AHSA1, COL11A2, CHMP1B, NPM1, CLU, FAP, RPL26, MAN1A1, RPL37A, GOT1, SAP18, APOD, SCRG1, UBE2C, ARL6IP1, COL6A3, CCL20, HBEGF, IFRD1, TMSB10, LMNA, RASD1, JUNB, IBSP, KCNMA1, STK17A, CBX3, STEAP2, EMILIN1, CENPK, COL6A1, ARRDC3, JMJD6, MT-ATP6, COL11A1, PDIA3, DDIT3, HAPLN1, FERMT2, ANLN, STMN1, RAD21, PTMA, CYBA, JUN, RPL6, GADD45B, SPARC, TFRC, RRAD, COPZ2, SOD3, COL9A2, RAB7A, HSPD1, RSRC2, ACAN, SLU7, HSPA9, SQSTM1, HSPA1B, TSPYL2, EEF1B2, TIMP3, DNAJB9, IDI1, NAA38, HBA1, NOS2, HMBS, EMP2, S100A11, MXRA8, IL11, PPP1R10, TNFAIP6, PCLAF, COL5A2, CD9, WLS, CALM3, PNISR, TACC3, UAP1, COL10A1, TYMP, ITGB1, CDKN1C, PLOD2, COL6A2, CIRBP, FAM162A, PHLDA2, PSIP1, HERPUD1, PLP2, TXNRD1, CENPN, PENK, RPL35, HP1BP3, FTL, CLK1, IFITM2, SPTBN1, H1-2, ANKRD9, HEXIM1, CDKN3, EIF4A2, SNAPC1, SERPINH1, MYL12A, LCN2, CD55, HMGB1, IGFBP6, MGST1, RPL34, PDPN, EZH2, ARHGAP11A, GSN, PA2G4, G0S2, TIMP4, TCEAL2, AKR1B1, AKR1C2, TMSB4X, CARHSP1, ATP5IF1, MKI67, ABI3BP, RPL13A, KLF6, RPL37, H2AX, IER5, CALM1, SLC7A2, BAG3, CSTB, H1-4, DPT, UBALD2, MT-CO1, HBA2, RPS17, SERPINA1, S100A1, SERTAD1, C1R, TMEM106C, ADM, RPS27, MIS18BP1, CRYAB, LDHA, GNG11, ASPM, ACTB, MGP, AKIRIN2, DEPDC1, PDGFA, S100A4, NUFIP2, OMD, HJURP, ENPP1, UCP2, P3H2, AKR1C1, SLC5A3, HSPH1, CENPW, MT-ND6, CYP51A1, IER3, H1-5, S100A16, RGS3, HMGB3, GEM, HNRNPH3, ATP2B1, HSP90B1, RPS11, RPS23, ATF7IP2, EIF1B, PTGES3, STIP1, RTN4, RPL10A, SRSF2, SRGN, MIMS2, HMMR, RPS15A, RBP4, PEA15, JPT1, TUBB, GPX4, TUBA1C, STEAP1, GLRX, PTGS2, SOCS3, FAM180A, RPL9, H2AJ, TNFRSF11B, RBM39, DNAJA1, S100A10, SAC3D1, COXFA4L3, SLC3A2, TIPARP, PNRC1, CYCS, PITHD1, CUTA, DIAPH3, GSTO1, TFDP1, ATAD2, BNIP3, CAVIN3, CKS1B, RPL39, RPS12, TNFAIP8, ZRANB2, IGFBP3, H3-3A, IGFBP5, C12orf57, PDLIM4, FGF1, SNRPD1, COMP, CFH, TUBA1A, TOP2A, ECT2, HLA-E, NSD2, NNMT, IER2, HMGN2, H4C3, EPC1, BIRC5, RAMP1, NUDT1, S100A6, MMP2, HIF1A, CHD1, RPL10, SOX4, MAP1LC3B, PMEPA1, RGCC, CD14, RSRP1, RPL39L, MIF, RPS27A, NBL1, SNAI1, NUSAP1, SIVA1, EZR, CCNL1, SRSF11, CLIC3, CCNA2, CD81, CLEC11A, RPL41, PCF11, PNP, H2AZ2, SET, SRM, S100B, GLRX5, EIF3I, TRA2B, SDC2, ARID5B, DCN, DTYMK, DRAP1, PBK, TYMS, FDPS, FGF11, DLGAP5, HTRA1, ITGA5, KIF20B, PTTG1, MAD2L1, ARL4A, TCP1, ATF3, GPX3, CTSL, RPS16, GTF2B, TALDO1, SNRPB, CDCA8, CKS2, RETREG1, RACGAP1, IFI27L2, HBB, GGH, NPC2, PFDN5, TRIB3, JUND, RASL11A, CENPM, FBXO7, CEBPD, TK1, SRSF3, HSPA2, FABP3, PRNP, RPL3, HNRNPA2B1, MARCKSL1, RPS4X, SKA2, CCDC59, TSC22D3, TAC1, ELOC, PNN, VCAM1, DDX5, BARD1, TMPO, RPS3A, RPL13, RPS21, RPL11, CRLF1, COMMD6, UBE2B, MT-CO2, TFPI2, PDIA4, NOP53, DDX24, BTG3, MIA, HMOX1, CXCL8, CD109, FXR1, GYPC, SBDS, NR4A1, ZFAND2A, SOX6, H1-10, RPL35A, CDO1, CDK1, KLF10, RPL21, TRA2A, PTGES, DNAJB6, NQO1, NFE2L2, PDE4DIP, DEK, DNAJB4, GPC1, HSPE1, A2M, RPL4, RPL23A, CDCA3, DEFB1, RSL24D1, DCK, NME1, BUB3, HSP90AA1, SOD1, ANP32E, MXD3, ISLR, PTX3, FBXO5, AMTN, DHFR, RPS6, LUC7L3, FXYD1, GTSE1, GABARAPL1, HSPB8, LRIF1, ANP32B, HES1, C1S, HSP90AB1, MMP10, KPNA2, LMO4, SERBP1, CYTL1, PPP2R2A, MZT1, RPL30, OGN, BCAS2, CPEB4, CENPF, NOP58, FAU, SVIP, COL9A1, CYP1B1, FN1, CXCL14, ASPN, MLF1, ESCO2, TSLP, FGFR1, RPL38, MARCKS, SESN2, TPX2, ADAMTS5, RPL32, TSPAN2, ANKRD37, FRZB, THBS1, DNAJA4, FABP5, CCN1, RPS25, LGALS1, TLR2, DST, SNCA, CKB, DNAJB1, CAT, PNRC2, UBE2T, LSP1, CHI3L2, NACA, SOD2, EIF4A1, BLVRB, MT-CO3, MYO10, KIF2C, NUCLEOLIN, MAFB, GCH1, SKIL, EIF1, MKNK2, RPL19, HSPA5, POLR1F, RPS13, KLK10, MT1H, COL1A2, BAZ1A, TAF7, UROD, AOC2, CENPU, ENO1, COL2A1, CHI3L1, KRT18, DNAJC3, MYLIP, AURKB, DDX3Y, UBE2S, UBE2D1, CALR, NUF2, TUBA1B, MT-CYB, CACYBP, KNL1, GOLIM4, VIM, UBB, CHD2, SPC25, TPM4, RPL22, CRIP1, RPS14, COLGALT2, CITED4, MGST3, RHEB, MCL1, NMB, MRPL21, MCM7, RPL24, CDKN2D, IFITM3, SELENOW, CKAP2, NCAPG, CNBP, HBP1, HSPA6, ZFP36L1, EIF2AK1, RPL18, RPS4Y1, KIF11, HLA-C, FOSL1, TPT1, TOMM7, ECRG4, PCOLCE2, FMOD, MSMP, FST, RRM2, C1QBP, CLEC3A, MSMO1, DUT, USP1, RAN, YWHAH, DUSP2, TOP1, PCNA, YPEL5, BTF3, RIOK3, SRSF7, CCN2, MRPL18, UBAC1, SFPQ, CSF1, IL17B, BTG1, CAPG, YTHDC1, NUCKS1, CCT2, INHBA, PLAC9, DDX21, CHRDL2, ODC1, SRSF5, CDKN1A, TOMM40, RRM1, S100A2, CCNB2, ARC, PGK1, GNAS, INTS6, KIF23, LUM, BEX2, ID3, CALM2, B2M, ITGB8, ZEB2, SLC16A7, CRTAC1, SLBP, MKRN1, RPL17, RND3, COL9A3, HSPB1, ADIRF, GADD45G, PTGR1, PRDX2, TUBB2A, RPLP1, WSB1, SPP1, EIF3H, KLF4, SNORC, FTH1, RPS9, HNRNPC, DUSP1, MT-ND3, PRC1, SMC2, CDKN2C, SPRY2, CXXC5, SAP30, MPLKIP, CHORDC1, BCL2A1, PRG4, PRPF38B, CCNB1IP1, ANXA5, ARID4B, TIMP1, LTBP1, TUBB4B, LBR, HSPA1A, ZFP36, COXFA4L2, MMP3, NAMPT, HSPA8, EIF3E, SEMA3C, PTN, HMGB2, FOS, MGLL, BEX3, CHAD, PPP1R15A, TNFAIP2, CCNB1, EGR1, MMP1, DBF4, SNRPE, DNMT1, OSER1, RPL36, MATN3, WTAP, MT-ND4, GADD45A, PYCARD, RPS8, WWP2, UBE2D3, ACSL4, KLF2, THBD, SPON2, SON, GPATCH4, TGFB1, KRT8, NOP56, WDR43, CILP, RPL5, PLCG2, RANBP1, EIF5
Column: 41598_2024_82985_MOESM9_ESM.xlsx-Supplementary_Table-Supplementary_Table_9_Significant_markers_of_OA_scRNA-seq_dataset

Genes (708): DTYMK, SLC16A7, LGALS1, EIF3E, CDO1, ASPN, SERTAD1, SOD1, STK17A, RPL36, CD9, TPM4, SBDS, HSPB8, TGFB1, PTGS2, H2AZ2, ZRANB2, LSP1, PTGES3, UCP2, TPT1, EIF3H, ANXA5, CALR, TRIB3, ARC, ATAD2, GNAS, TIPARP, RTN4, RBM39, NOP53, PA2G4, CCNB1, BAG3, ANP32E, BARD1, RPL24, CHAD, RPS14, MKNK2, PENK, BEX2, ID3, MYL12A, NUCLEOLIN, UAP1, ZFP36, FAM180A, CENPF, SPARC, TRA2B, SERPINA1, CST3, ANLN, PFDN5, PLP2, CENPM, SNRPD1, LCN2, HNRNPC, RANBP1, UBE2T, FABP3, SFPQ, TACC3, DLGAP5, SKIL, SOD2, CLEC3A, MCL1, GTSE1, TRA2A, RPS4X, EMP2, TNFRSF12A, ARID4B, SLC39A14, YTHDC1, YWHAH, SAC3D1, RPS27A, RAN, RPL10, RPS15A, RPS8, SRSF5, RRM2, KIF20B, IER3, BCAS2, CYBA, MYLIP, SLC5A3, RPL10A, HSPH1, MIF, CCDC59, TOP2A, NAA38, RPL39, SKA2, TNFAIP8, C12orf75, RPL11, CTSL, NCAPG, MPLKIP, CALM2, WSB1, CHI3L1, DCK, BTG3, COL11A1, PTTG1, DNAJB9, TAC1, AOC2, MLF1, THBD, SNCA, UBAC1, HBA2, OGN, LTBP1, UBE2D1, KLK10, PRC1, CARHSP1, STEAP2, MATN3, H1-4, PRDX2, CENPN, ENPP1, CD109, ARL4A, PDIA3, YPEL5, UBE2B, CPEB4, C1S, EIF1, HAPLN1, RPL13A, DRAP1, PTGR1, FST, SRSF7, B2M, GABARAPL1, RPL4, SNORC, RPL37A, SRM, CD81, CD55, RPL37, CRIP1, LMNA, H2AX, GNG11, ADM, PCLAF, LBR, DNMT1, RND3, RPL23A, KRT8, ACSL4, COL9A3, ASPM, HSPA1B, COL10A1, RPL34, GOT1, COMMD6, CD14, HES1, EZR, JMJD1C, TIMP1, THBS1, KPNA2, TOP1, NME1, H2AZ1, BLVRB, CUTA, DNAJA1, ANKRD9, ARRDC3, CCNB1IP1, MT-CO1, PITHD1, FGFR1, NPM1, EIF5, CCN2, DDIT3, MT-ND3, FTH1, GADD45G, MMP3, EEF1B2, RPL3, INHBA, PRG4, MAN1A1, DNAJC3, PDE4DIP, BCL2A1, PCNA, TOMM7, MT-ATP6, WTAP, VIM, TUBA1C, ATP5IF1, RPL6, GADD45B, NAMPT, UBB, CRLF1, POLR1F, MIMS2, SESN2, LDHA, RPS23, SOCS3, PTMA, ELOC, ZFP36L1, CBX3, CKS1B, RETREG1, EPC1, PCF11, HSPA6, TFDP1, TUBB4B, MT-ND4, NOS2, DST, RSRP1, VCAM1, MARCKS, EIF2AK1, TCEAL2, GPATCH4, CFH, NBL1, WDR43, KLF4, SOX4, HSP90AA1, CDKN1A, CENPW, CKAP2, SON, IFITM3, KLF6, S100A2, TCP1, RACGAP1, FXYD1, S100A10, TOMM40, DHFR, DEFB1, DUSP2, HNRNPA2B1, COL1A2, GADD45A, SNRPB, STMN1, SDC2, SAP30, SET, FBXO5, CHD1, UBE2C, CRTAC1, JUN, MT-CYB, IL17B, CHD2, SNAPC1, SLU7, RPS13, AMTN, MAD2L1, NOP56, NQO1, CXCL14, DNAJB6, PYCARD, RHEB, FOSB, H3-3A, DEK, DPT, PSIP1, MIS18BP1, PNRC2, TIMP3, ITGB1, CHI3L2, DNAJB4, HBP1, RSL24D1, SLBP, ECRG4, TMEM106C, MKI67, APOD, SIVA1, TUBB, ADIRF, TPX2, FXR1, ESCO2, CDK1, FRZB, BIRC5, COMP, CKS2, RPS16, SAP18, RIOK3, CACYBP, CNBP, GPX3, RPS3A, HBEGF, SPP1, RAMP1, TYMP, HMOX1, RRM1, RPLP1, BNIP3, AKR1B1, HBA1, UBC, BUB3, RPS17, PMEPA1, ISLR, HMMR, NMB, KCNMA1, COL9A1, EIF4A2, NUCKS1, PDLIM4, RSRC2, TNFAIP6, HNRNPH3, DNAJA4, NUF2, H1-5, DEPDC1, RPL39L, EIF4A1, SPRY2, HTRA1, CCL20, MXD3, FABP5, PRELP, TUBA1B, COL5A2, SERPINH1, LUM, NUSAP1, EIF3I, FDPS, UROD, FAP, MRPL21, CLEC11A, TIMP4, RPL26, CITED4, MMP10, CDKN3, PDGFA, ANP32B, DDX3Y, SELENOW, PGK1, OMD, SOD3, RPL38, HMGB3, HLA-C, MT-CO3, SMC2, C12orf57, ZFAND2A, KLF10, FOS, NR4A1, RPL18, CAPG, PDPN, CXXC5, PTN, STIP1, HERPUD1, KIF23, CDCA3, BAZ1A, RPS21, PRNP, KRT18, SLC3A2, TFRC, NUFIP2, TUBB2A, CYTL1, TMPO, HSPE1, HBB, TFPI2, FAU, SNAI1, CSTB, MRPL18, DCN, CRYAB, MGST3, G0S2, COXFA4L3, PRPF38B, HIF1A, RPS11, TSPAN2, SPTBN1, PPP1R10, FMOD, MT-CO2, HMBS, CCNA2, OSER1, MMP2, RHOB, GPX4, RPL30, IER2, GSTO1, RGS3, PTGES, CDCA8, CXCL8, NOP58, HSPA9, RPL21, TYMS, IFRD1, ADAMTS5, ERO1B, ODC1, C1R, JUNB, LAMB3, CHMP1B, PTX3, COL6A3, CSF1, ATF3, RGCC, ANKRD37, INTS6, GCH1, MMP1, SNRPE, COL11A2, HSPA1A, GSN, P3H2, SVIP, RPS9, GLRX5, ACAN, TK1, JUND, CALM1, ACTB, S100A4, CCT2, PPP2R2A, MIA, IGFBP5, PLCG2, FGF1, S100A3, HSPD1, TMSB10, CAVIN3, PPP1R15A, ECT2, RRAD, ABI3BP, TSLP, RASD1, MAP1LC3B, MYO10, AKR1C1, HMGB1, WLS, H1-2, IFI27L2, CDKN2C, RPS4Y1, BTF3, SRSF11, COLGALT2, SLC7A2, JPT1, TAF7, C1QBP, MGST1, HMGB2, RAB7A, HSP90B1, S100B, CIRBP, PNISR, CLK1, PLAC9, MZT1, SRSF3, TNFAIP2, SRGN, RPL32, CENPK, DBF4, CNMD, HSPA5, RAD21, RPL35A, DUSP1, SLC25A37, HSP90AB1, CLU, UBE2S, FERMT2, HSPA8, RASL11A, CCN1, DUT, CYCS, EMILIN1, IL11, PNRC1, RPL19, KNL1, NFE2L2, FTL, NNMT, MAFF, S100A16, BTG1, HJURP, CKB, HP1BP3, IER5, FBXO7, GPC1, H2AJ, NPC2, DDX5, ITGA5, ARID5B, IDI1, ATP2B1, CDKN2D, TNFRSF11B, RPS6, SRSF2, SEMA3C, RPL35, TSC22D3, GGH, CHRDL2, PNN, MKRN1, A2M, PCOLCE2, RPS12, CILP, SCRG1, KLF2, H4C3, TXNRD1, IFITM2, CDKN1C, PEA15, ARL6IP1, LRIF1, MAFB, NUDT1, MSMO1, GEM, RPS27, EGR1, CHORDC1, IGFBP3, SPC25, AHSA1, DIAPH3, BEX3, CYP51A1, RPS25, FAM162A, COL9A2, LUC7L3, RPL17, MSMP, IGFBP6, GYPC, DDX21, GLRX, KIF2C, COL6A1, COPZ2, EIF1B, MARCKSL1, ZEB2, ARHGAP11A, KIF11, NACA, MT1H, IBSP, TSPYL2, RPL22, S100A6, LMO4, HSPA2, DDX24, AKR1C2, H1-10, PNP, MGP, SQSTM1, RPL41, COL6A2, STEAP1, PLOD2, CEBPD, MT-ND6, MCM7, CCT4, CCNL1, AKIRIN2, PDIA4, CYP1B1, USP1, ITGB8, CCNB2, HLA-E, TUBA1A, RPL13, ENO1, CALM3, WWP2, CENPU, GAPDH, UBE2D3, NSD2, SPON2, FN1, JMJD6, S100A1, RBP4, UBALD2, SOX6, TALDO1, EZH2, AURKB, FGFBP2, COL2A1, CPE, HSPB1, DNAJB1, RPL5, COXFA4L2, GOLIM4, HEXIM1, SMC4, FOSL1, MGLL, MXRA8, SERBP1, PBK, C11orf96, CLIC3, PHLDA2, TMSB4X, TLR2, GTF2B, ATF7IP2, RPL9, CAT, HMGN2
Column: 41598_2024_82985_MOESM9_ESM.xlsx-Supplementary_Table-Unnamed_7

Paper: PMC11682049
